Gene lists read by software from the paper's tables and supplementary files (Rummagene). Names were converted to human gene symbols, whatever the organism studied; row order is not kept.

Genes (16): CEBPB, DDIT3, ERN1, ATF6B, HSPA4L, GANAB, PPIA, HERPUD1, ATF4, HTRA4, HTRA2, XBP1, EDEM3, DNAJC3, HSPA1B, PPP1R15A
Column: 2977.nxml--Symbol
Caption: stimulated, whereas lipid-mediated metabolic/PI3K insulin resistance was associated with inhibition of insulin-stimulated UPR transcription (**Table 2**)  Effects of insulin and lipid-induced insulin resistance on differentially expressed UPR mRNAHSPA4LT-CP1GANABPPIAHTRA2EROILBeIF2αeIF2αK3PPP1R15AHTRA4HERPUD1ERN1XBP1DDIT3ATF4ATF6BHSP AILHSP 1HDNAJC3CEBPBEDEM3HSPA1B

Paper: PMC4141374
